Gene lists read by software from the paper's tables and supplementary files (Rummagene). Names were converted to human gene symbols, whatever the organism studied; row order is not kept.

Genes (5): TP53, AR, CREB1, EGR1, ATF6
Column: PTR-35-1495-s002.docx-1-ATF2_3_4
Caption: to consensus sequences of 345 known transcription factors as shown in Tables S1 and **S3**  Table S1. Overlapping targets of the transignal protein/DNA array kit. Table S2. Overlapping targets of the Cignal Finder 45‐pathway arrays  Click here for additional data file

Genes (58): MYC, GNL3, APC, TFAP2C, TET1, IFNG, CDX2, FOXO4, STAT3, CD44, POU2F1, NRG1, FOXA1, KLF4, AGR2, CITED2, NF2, EZH2, SOX21, JARID2, SOX1, FAAH, RYBP, RB1, CCNH, NOD1, EED, PCGF2, SOX9, MYOD1, GATA6, CDK1, SOX3, TRAF3, BMP4, FGF2, FOXA2, THRA, GATA4, PTF1A, TEAD4, KDM2B, SMAD2, IL6, GATA3, YAP1, SOX2, HRAS, RUNX3, CDK2, SUZ12, POU5F1, RBL2, GMNN, CARM1, RNF2, EGF, ETS2
Column: PTR-35-1495-s003.xls-S_5_prediction-Unnamed_1
Caption: Table S3. The relative change folds post‐treatment of CDCA. Table S4. The relative change folds post‐treatment of resveratrol. Table S5. Bioinformatics prediction combined with CDX2 promoter region  Click here for additional data file

Paper: PMC8048559
